Source: Rummagene, which extracts columns of genes from supplementary tables. Genes are given as human symbols even where the study used another organism, and not in the table's order.

Genes (19): CX3CR1, DCAF10, EMC4, FASTKD2, GAPT, GLT1D1, GLT8D2, HACD1, HEG1, HJURP, ITPRIP, KCTD15, NEURL4, NNAT, RBP4, SAFB2, SLC26A1, SYDE2, ZNF589
Column: 41540_2019_90_MOESM4_ESM.xlsx-BRCA_GeneSets-Unnamed_425
Caption: of the data, the clusters of co-expression (subsequently referred to as modules, Supplemental Table **2**)  Supplemental Table 2

Genes (18): CSH2, CSRP3, CXXC4, DCAF11, EMC7, FBXL5, GNG12, HAPLN3, HEPH, HMCES, KDELR1, NFIC, NOS3, RBP7, SARM1, SLC35E1, SYMPK, ZNF638
Column: 41540_2019_90_MOESM4_ESM.xlsx-BRCA_GeneSets-Unnamed_426
Caption: of the data, the clusters of co-expression (subsequently referred to as modules, Supplemental Table **2**)  Supplemental Table 2

Genes (21): CSHL1, CST8, CXXC5, DCDC1, ENOPH1, FBXL14, GBGT1, GM2A, GNPTAB, HAS3, HIC1, HMGB2, JPH2, KDELR2, NFKBIB, NOTCH4, RBPMS2, SBNO1, SLC35E2B, TAF15, ZNF641
Column: 41540_2019_90_MOESM4_ESM.xlsx-BRCA_GeneSets-Unnamed_427
Caption: of the data, the clusters of co-expression (subsequently referred to as modules, Supplemental Table **2**)  Supplemental Table 2

Genes (19): CSN1S1, CT45A10, DCDC2, ENTPD7, EOLA1, FBXO3, GBP1, GMFG, GOLIM4, HBEGF, HMGB3, JRKL, KDELR3, NFKBIL1, RCAN2, SCAF4, SLX4IP, TAOK1, ZNF692
Column: 41540_2019_90_MOESM4_ESM.xlsx-BRCA_GeneSets-Unnamed_428
Caption: of the data, the clusters of co-expression (subsequently referred to as modules, Supplemental Table **2**)  Supplemental Table 2

Genes (12): CSN2, CT55, FBXO4, GBP2, GMIP, GPC6, HMCN1, KANK1, KDF1, NFYA, NPR1, RELN
Column: 41540_2019_90_MOESM4_ESM.xlsx-BRCA_GeneSets-Unnamed_429
Caption: of the data, the clusters of co-expression (subsequently referred to as modules, Supplemental Table **2**)  Supplemental Table 2

Genes (19): CSN3, CTAGE1, DCST2, EOLA2, EPC2, FBXO8, GBP4, GNAI2, GPR68, HDAC4, HMMR, HOPX, KBTBD12, KDM8, NFYC, NR3C1, RERGL, SCAP, TAS2R5
Column: 41540_2019_90_MOESM4_ESM.xlsx-BRCA_GeneSets-Unnamed_430
Caption: of the data, the clusters of co-expression (subsequently referred to as modules, Supplemental Table **2**)  Supplemental Table 2

Genes (19): CYB5A, DCXR, EPHX4, FBXO11, GBP5, GNGT2, GPR161, HEBP2, HMX2, HOXA13, KCNC4, KEAP1, LRFN4, NHP2, NR5A2, RFX6, SDR39U1, TCAF1, ZNF862
Column: 41540_2019_90_MOESM4_ESM.xlsx-BRCA_GeneSets-Unnamed_431
Caption: of the data, the clusters of co-expression (subsequently referred to as modules, Supplemental Table **2**)  Supplemental Table 2

Genes (21): CTNNA2, CYB5D1, DDO, EPM2AIP1, FBXO21, GCH1, GNLY, GPR176, HECA, HNF4G, HOXD9, KCND1, KHDC1L, LRP8, NOP16, NRIP2, RGS5, SDSL, SMCR8, TEFM, ZRSR2
Column: 41540_2019_90_MOESM4_ESM.xlsx-BRCA_GeneSets-Unnamed_432
Caption: of the data, the clusters of co-expression (subsequently referred to as modules, Supplemental Table **2**)  Supplemental Table 2

Genes (20): CSRP3, CTNNA3, CYB5D2, DEFB132, EPS15, GCSAM, GPBAR1, GPX8, HEY2, HOXB13, HOXD10, KCNE5, KHSRP, LRPPRC, NOSIP, NRN1, RHOJ, SMG1, TEP1, ZSWIM8
Column: 41540_2019_90_MOESM4_ESM.xlsx-BRCA_GeneSets-Unnamed_433
Caption: of the data, the clusters of co-expression (subsequently referred to as modules, Supplemental Table **2**)  Supplemental Table 2

Genes (19): CST8, CTRB2, CYB5R1, DEGS2, ERBIN, FBXO33, GFI1, GPNMB, GRAMD2B, HPCAL1, HRH1, KCNG1, KIAA0319L, LRR1, NPM3, NRXN2, RHOU, SEC22C, TFDP3
Column: 41540_2019_90_MOESM4_ESM.xlsx-BRCA_GeneSets-Unnamed_434
Caption: of the data, the clusters of co-expression (subsequently referred to as modules, Supplemental Table **2**)  Supplemental Table 2

Genes (21): CT45A10, CTRC, CYB5R5, DEPTOR, ERCC3, FBXO38, GHRL, GPR18, GREM1, H1-1, HPDL, HS3ST3A1, KCNH8, LRRC8B, NHSL3, NQO2, NTRK2, RNF125, SEC24C, SNAPC1, THOC1
Column: 41540_2019_90_MOESM4_ESM.xlsx-BRCA_GeneSets-Unnamed_435
Caption: of the data, the clusters of co-expression (subsequently referred to as modules, Supplemental Table **2**)  Supplemental Table 2

Genes (18): CT55, CTSE, CYB561, DGKD, ERCC6L2, FBXW11, GIMAP2, GPR26, GRP, HIVEP2, HPRT1, HSD17B6, KCNIP4, LRRC8D, NR1H2, OGN, RNF180, SEC31B
Column: 41540_2019_90_MOESM4_ESM.xlsx-BRCA_GeneSets-Unnamed_436
Caption: of the data, the clusters of co-expression (subsequently referred to as modules, Supplemental Table **2**)  Supplemental Table 2

Genes (17): CTAGE1, CUBN, DGKQ, ERCC8, GPR34, GSTM5, HLF, HR, HSD17B12, KCNJ16, KLC2, LSMEM1, NRSN2, OR51E1, ROBO4, SELENOK, TMED4
Column: 41540_2019_90_MOESM4_ESM.xlsx-BRCA_GeneSets-Unnamed_437
Caption: of the data, the clusters of co-expression (subsequently referred to as modules, Supplemental Table **2**)  Supplemental Table 2

Genes (17): CYBRD1, DHCR24, ERGIC2, FCHO2, GIT2, GPR55, GULP1, HORMAD1, HSPA12B, KCNK5, KLF16, LSR, NSD1, P2RY14, PLAAT1, SEMA4C, TMEFF2
Column: 41540_2019_90_MOESM4_ESM.xlsx-BRCA_GeneSets-Unnamed_438
Caption: of the data, the clusters of co-expression (subsequently referred to as modules, Supplemental Table **2**)  Supplemental Table 2

Genes (20): CTNNA2, CXCR1, CYP2B6, DHRS2, ERLEC1, FEM1B, GJD3, GPR65, GXYLT2, HOXA1, HRK, HSPG2, KCNK9, KLHDC3, LSS, NT5DC3, PALM2AKAP2, RUNDC3B, SETBP1, TMEM17
Column: 41540_2019_90_MOESM4_ESM.xlsx-BRCA_GeneSets-Unnamed_439
Caption: of the data, the clusters of co-expression (subsequently referred to as modules, Supplemental Table **2**)  Supplemental Table 2

Genes (19): CTNNA3, CXCR2, DHRS4, ERLIN1, FEM1C, GLRX, GPR84, H6PD, HOXA2, HTR2B, KCNK17, KLHL17, LYAR, NUCB1, PALMD, S1PR1, SETD1B, SNURF, TMEM106A
Column: 41540_2019_90_MOESM4_ESM.xlsx-BRCA_GeneSets-Unnamed_440
Caption: of the data, the clusters of co-expression (subsequently referred to as modules, Supplemental Table **2**)  Supplemental Table 2

Genes (17): CTRB2, CYLC1, CYP2B6, ESM1, FER, GLT1D1, GPR132, HOXA3, HSPA14, HTRA1, KCNMB1, KLHL21, M6PR, NUDT1, PAQR7, SETD2, TMEM106B
Column: 41540_2019_90_MOESM4_ESM.xlsx-BRCA_GeneSets-Unnamed_441
Caption: of the data, the clusters of co-expression (subsequently referred to as modules, Supplemental Table **2**)  Supplemental Table 2

Genes (16): CTRC, CYLC2, CYP2E1, DHX32, ETAA1, FGD4, GPR171, HOXA4, HTRA3, IFT25, KCNN4, KLHL35, MAD2L1, PARM1, SETD4, TMEM161B
Column: 41540_2019_90_MOESM4_ESM.xlsx-BRCA_GeneSets-Unnamed_442
Caption: of the data, the clusters of co-expression (subsequently referred to as modules, Supplemental Table **2**)  Supplemental Table 2

Genes (20): CTSE, CYP1A1, CYP4B1, DIO1, ETF1, FGD6, GM2A, GPR174, HAPLN1, HOXA5, HTATIP2, IBSP, KCNQ4, KMT2B, MAD2L2, NUP210, PCDH9, SCARA5, SF1, TMEM212
Column: 41540_2019_90_MOESM4_ESM.xlsx-BRCA_GeneSets-Unnamed_443
Caption: of the data, the clusters of co-expression (subsequently referred to as modules, Supplemental Table **2**)  Supplemental Table 2

Genes (21): CUBN, CYP1A2, CYP4F8, DIS3L, ETFA, FGFR1OP2, GMFG, GPR183, HAS2, HOXA6, HYLS1, IGDCC4, KCTD14, KPNA1, MAGEB1, NYNRIN, PCDH12, SCN1B, SFI1, SOX3, TMEM267
Column: 41540_2019_90_MOESM4_ESM.xlsx-BRCA_GeneSets-Unnamed_444
Caption: of the data, the clusters of co-expression (subsequently referred to as modules, Supplemental Table **2**)  Supplemental Table 2

Genes (15): CYP2A6, CYP4F11, ETNK1, FGGY, GMIP, GPRIN3, HEG1, IARS1, KDM7A, KRI1, OAZ1, PCDH17, SCN3A, SFMBT1, SOX6
Column: 41540_2019_90_MOESM4_ESM.xlsx-BRCA_GeneSets-Unnamed_445
Caption: of the data, the clusters of co-expression (subsequently referred to as modules, Supplemental Table **2**)  Supplemental Table 2

Genes (20): CXCR1, CYP2A7, CYP4F22, DIXDC1, EVI5, FIP1L1, GNAI2, GPSM3, HEPH, HOXA10, IDH1, IGF2BP1, KHDC1, KRT20, MAGOHB, OGDH, PCDH18, SCN3B, SPATA1, TNFSF15
Column: 41540_2019_90_MOESM4_ESM.xlsx-BRCA_GeneSets-Unnamed_446
Caption: of the data, the clusters of co-expression (subsequently referred to as modules, Supplemental Table **2**)  Supplemental Table 2

Genes (15): CXCR2, DLG3, EXOC6, GNGT2, GPX1, HIC1, IDI1, IGFBP3, KHDRBS3, KRT79, MAMSTR, OTOF, PCK1, SCN4A, TNPO1
Column: 41540_2019_90_MOESM4_ESM.xlsx-BRCA_GeneSets-Unnamed_447
Caption: of the data, the clusters of co-expression (subsequently referred to as modules, Supplemental Table **2**)  Supplemental Table 2

Genes (16): CYLC1, CYP2A13, DLG5, FAF2, FMR1, GNLY, GRAMD1B, HRCT1, IGFBP4, KRTAP5-8, MAP7D2, P2RY11, PCOLCE2, SCN4B, SFSWAP, TRA2A
Column: 41540_2019_90_MOESM4_ESM.xlsx-BRCA_GeneSets-Unnamed_448
Caption: of the data, the clusters of co-expression (subsequently referred to as modules, Supplemental Table **2**)  Supplemental Table 2

Genes (19): CYLC2, CYP2C8, CYP4X1, FAIM, FNBP1L, GPBAR1, GRAP, HMCN1, HS3ST4, IFRD1, IGFBP6, KIAA1755, KRTAP9-4, MAPK14, P4HB, PDE1A, SCN7A, SGSM2, TRIM25
Column: 41540_2019_90_MOESM4_ESM.xlsx-BRCA_GeneSets-Unnamed_449
Caption: of the data, the clusters of co-expression (subsequently referred to as modules, Supplemental Table **2**)  Supplemental Table 2

Genes (20): CYP1A1, CYP2C9, CYP4Z1, DLX1, FAM8A1, FNIP1, GPNMB, GRAP2, HOMER3, HS6ST2, IGFL2, IL13, KIF1B, KXD1, MASTL, PDE1B, SCN9A, SHANK2, SPN, TRIM52
Column: 41540_2019_90_MOESM4_ESM.xlsx-BRCA_GeneSets-Unnamed_450
Caption: of the data, the clusters of co-expression (subsequently referred to as modules, Supplemental Table **2**)  Supplemental Table 2

Genes (20): CYP1A2, CYP2C18, DLX2, FAM13B, FOXJ3, GPR18, GRK3, HOPX, HSD17B2, IKBIP, IL20RB, KIFC3, LAGE3, MBIP, PAF1, PDE2A, SEL1L2, SHISA5, SPTB, TRIM56
Column: 41540_2019_90_MOESM4_ESM.xlsx-BRCA_GeneSets-Unnamed_451
Caption: of the data, the clusters of co-expression (subsequently referred to as modules, Supplemental Table **2**)  Supplemental Table 2

Genes (16): CYP21A2, CYP2A6, CYP2C19, DNAAF1, GPR26, GRK5, HOXA13, HSPB2, IL1R1, IL26, KIRREL3, MCM2, PAFAH1B3, SHLD2, SHQ1, SRRM2
Column: 41540_2019_90_MOESM4_ESM.xlsx-BRCA_GeneSets-Unnamed_452
Caption: of the data, the clusters of co-expression (subsequently referred to as modules, Supplemental Table **2**)  Supplemental Table 2

Genes (19): CYP2A7, CYP2D6, D2HGDH, DENND10, DNAAF3, FRA10AC1, GPR34, GRN, HOXD9, IL37, IL4R, KIT, LDAH, MCM3, PAK4, PDE7B, SELP, SIK3, TRMT2B
Column: 41540_2019_90_MOESM4_ESM.xlsx-BRCA_GeneSets-Unnamed_453
Caption: of the data, the clusters of co-expression (subsequently referred to as modules, Supplemental Table **2**)  Supplemental Table 2

Genes (17): CYP3A5, DACH1, DNAAF4, GPR55, GSDME, HOXD10, ID4, IL13RA2, ILKAP, KLF5, LDLRAP1, MCM3AP, PARL, PDGFD, SEMA3G, SIN3B, TRMT10B
Column: 41540_2019_90_MOESM4_ESM.xlsx-BRCA_GeneSets-Unnamed_454
Caption: of the data, the clusters of co-expression (subsequently referred to as modules, Supplemental Table **2**)  Supplemental Table 2

Genes (16): CIAO2A, CYP2A13, DAGLA, DNAH5, GPR65, GSTO1, HRH1, IFFO2, IL17D, IMPA2, KLF11, LDOC1, MCM5, PBX2, PDK4, SEMA6A
Column: 41540_2019_90_MOESM4_ESM.xlsx-BRCA_GeneSets-Unnamed_455
Caption: of the data, the clusters of co-expression (subsequently referred to as modules, Supplemental Table **2**)  Supplemental Table 2

Genes (19): CYP2C8, DALRD3, DNAH7, FSD1L, GPR84, GTSF1, HS3ST3A1, IFNAR2, ILK, INCENP, KLF13, LEMD2, MCM6, PCDHA10, SEMA6D, SLC9A8, STON1-GTF2A1L, TSC22D4, TSLIG3A
Column: 41540_2019_90_MOESM4_ESM.xlsx-BRCA_GeneSets-Unnamed_456
Caption: of the data, the clusters of co-expression (subsequently referred to as modules, Supplemental Table **2**)  Supplemental Table 2

Genes (17): CYP2C9, CYP4A22, DBNDD2, DNAH12, GPR132, HSD17B6, IFNGR1, ING4, INHBA, KLHL13, LENG1, MCM7, PCIF1, PEAR1, RAMAC, SLC22A17, STX17
Column: 41540_2019_90_MOESM4_ESM.xlsx-BRCA_GeneSets-Unnamed_457
Caption: of the data, the clusters of co-expression (subsequently referred to as modules, Supplemental Table **2**)  Supplemental Table 2

Genes (19): CYP2C18, CYP4F2, DCAF10, DNAI1, FAM114A2, FUBP1, GPR171, GYPC, HSD17B12, IFNGR2, INS-IGF2, INSIG1, KLHL29, LHPP, MCM8, PCNX3, PECAM1, SESN1, TSR1
Column: 41540_2019_90_MOESM4_ESM.xlsx-BRCA_GeneSets-Unnamed_458
Caption: of the data, the clusters of co-expression (subsequently referred to as modules, Supplemental Table **2**)  Supplemental Table 2

Genes (20): CYP2C19, CYP4F3, DCAF11, DNAJC1, FAM117B, FUBP3, GPR174, GZMA, HSPA12B, IGF2BP2, IPMK, ISLR, KLK5, LIMK1, MCM10, PDCD2L, PEG10, SGCA, SLC25A20, TSSK1B
Column: 41540_2019_90_MOESM4_ESM.xlsx-BRCA_GeneSets-Unnamed_459
Caption: of the data, the clusters of co-expression (subsequently referred to as modules, Supplemental Table **2**)  Supplemental Table 2

Genes (19): CYP2D6, CYP7A1, DCAF16, DNAJC12, FUNDC2, GPR183, GZMB, HSPG2, IGF2BP3, ISM1, KLK6, LIN37, PABIR1, PDK3, PELI2, SGCE, SLC25A26, SYDE2, TTBK2
Column: 41540_2019_90_MOESM4_ESM.xlsx-BRCA_GeneSets-Unnamed_460
Caption: of the data, the clusters of co-expression (subsequently referred to as modules, Supplemental Table **2**)  Supplemental Table 2

Genes (19): CYP11B1, CYP3A5, DCDC1, DNAJC16, FXR1, GPRIN3, GZMH, HTR2B, IGFL1, IQGAP3, ITGA5, KLK7, MDC1, PABIR2, PENK, SGCG, SLC25A34, SYMPK, TTC14
Column: 41540_2019_90_MOESM4_ESM.xlsx-BRCA_GeneSets-Unnamed_461
Caption: of the data, the clusters of co-expression (subsequently referred to as modules, Supplemental Table **2**)  Supplemental Table 2

Genes (19): CYP11B2, DCDC2, DNAJC22, FYTTD1, GPSM3, GZMK, HTRA1, HYCC2, IL1R2, ITFG2, ITGA8, KLK8, ME1, PEX6, PGM5, SH2D3C, SLC25A38, TAF15, TTF1
Column: 41540_2019_90_MOESM4_ESM.xlsx-BRCA_GeneSets-Unnamed_462
Caption: of the data, the clusters of co-expression (subsequently referred to as modules, Supplemental Table **2**)  Supplemental Table 2

Genes (15): CYP17A1, DNALI1, FAM149B1, GPX1, GZMM, HTRA3, IL1RAP, ITGA11, ITGB1BP2, KLK10, MELK, PFDN6, SH3D19, SLC25A42, TAOK1
Column: 41540_2019_90_MOESM4_ESM.xlsx-BRCA_GeneSets-Unnamed_463
Caption: of the data, the clusters of co-expression (subsequently referred to as modules, Supplemental Table **2**)  Supplemental Table 2

Genes (18): CYP19A1, CYP4A22, DCST2, DNMBP, FAM161A, G3BP2, GRAMD1B, HACD4, IBSP, IL36R, ITGAV, IVNS1ABP, KLK11, PFKL, PHACTR2, SHANK3, TMT1B, TULP3
Column: 41540_2019_90_MOESM4_ESM.xlsx-BRCA_GeneSets-Unnamed_464
Caption: of the data, the clusters of co-expression (subsequently referred to as modules, Supplemental Table **2**)  Supplemental Table 2

Genes (19): CYP46A1, CYP4F2, DCXR, DOC2A, FAM162A, GAB1, GRAP, HAMP, IGDCC4, IL6, ITGB1, JPT1, KLK12, PGBD1, PHYHIP, SHE, SLC27A1, SLC71A2, TAS2R5
Column: 41540_2019_90_MOESM4_ESM.xlsx-BRCA_GeneSets-Unnamed_465
Caption: of the data, the clusters of co-expression (subsequently referred to as modules, Supplemental Table **2**)  Supplemental Table 2

Genes (17): CYP4F3, CYSLTR2, DDO, DOK7, FAM168B, GABPA, GRAP2, HAVCR2, IL12A, ITGB3, KCNG3, KMO, PGLS, PI16, SHROOM4, TCAF1, UACA
Column: 41540_2019_90_MOESM4_ESM.xlsx-BRCA_GeneSets-Unnamed_466
Caption: of the data, the clusters of co-expression (subsequently referred to as modules, Supplemental Table **2**)  Supplemental Table 2

Genes (19): CYP7A1, DAB1, DEFB132, DOP1B, FAM169A, GALNT4, GRK3, IGF2BP1, IL12RB2, ITGB5, KCNK12, KRABD1, LLGL1, PHC2, PID1, SLC7A10, SLF2, TEFM, UBE2G2
Column: 41540_2019_90_MOESM4_ESM.xlsx-BRCA_GeneSets-Unnamed_467
Caption: of the data, the clusters of co-expression (subsequently referred to as modules, Supplemental Table **2**)  Supplemental Table 2

Genes (17): ARB2A, CYP11B1, DAZL, DEGS2, DPP7, GRK5, IGFBP3, IL17B, ITGBL1, KDM1A, KRT5, PIAS4, PIP4P2, SLC19A3, SLMAP, TEP1, UBE2H
Column: 41540_2019_90_MOESM4_ESM.xlsx-BRCA_GeneSets-Unnamed_468
Caption: of the data, the clusters of co-expression (subsequently referred to as modules, Supplemental Table **2**)  Supplemental Table 2

Genes (17): CYP11B2, DBH, DEPTOR, FAM174A, GATC, GRN, HCK, IGFBP4, IL17RD, JAM3, KDM1B, KRT6A, PIH1D1, SLC35F1, SMARCC1, TFDP3, UBN2
Column: 41540_2019_90_MOESM4_ESM.xlsx-BRCA_GeneSets-Unnamed_469
Caption: of the data, the clusters of co-expression (subsequently referred to as modules, Supplemental Table **2**)  Supplemental Table 2

Genes (20): CYP17A1, DCAF12L2, DGKD, DQX1, FAM199X, GCC2, GSDME, HCLS1, IGFBP6, IL22RA2, JAZF1, KDM4A, KRT6B, MIS18A, PIK3R2, PJA1, SLC35G2, SMARCC2, THOC1, UBXN2A
Column: 41540_2019_90_MOESM4_ESM.xlsx-BRCA_GeneSets-Unnamed_470
Caption: of the data, the clusters of co-expression (subsequently referred to as modules, Supplemental Table **2**)  Supplemental Table 2

Genes (17): CYP19A1, DCC, DGKQ, FAM204A, GCLC, GSTO1, IGFL2, IL27RA, JCAD, KHK, KRT6C, MKI67, PIN1, PKD1L2, SLC38A11, SMARCD3, UBXN7
Column: 41540_2019_90_MOESM4_ESM.xlsx-BRCA_GeneSets-Unnamed_471
Caption: of the data, the clusters of co-expression (subsequently referred to as modules, Supplemental Table **2**)  Supplemental Table 2

Genes (17): CYP46A1, DCHS2, DHCR24, DRC3, GTSF1, HCST, IKBIP, KANK2, KIAA0319, KRT7, MKRN3, PKDCC, PRXL2A, SLCO2A1, SMG6, TIGD1, UHMK1
Column: 41540_2019_90_MOESM4_ESM.xlsx-BRCA_GeneSets-Unnamed_472
Caption: of the data, the clusters of co-expression (subsequently referred to as modules, Supplemental Table **2**)  Supplemental Table 2

Genes (18): CYSLTR2, DCT, DHRS2, FAM219B, GEMIN2, HDAC9, IL1R1, INTS6L, KANK4, KIAA1549, KRT13, MLC1, PIP5K1C, PKIA, SLCO3A1, SMIM29, TMED4, UPK3B
Column: 41540_2019_90_MOESM4_ESM.xlsx-BRCA_GeneSets-Unnamed_473
Caption: of the data, the clusters of co-expression (subsequently referred to as modules, Supplemental Table **2**)  Supplemental Table 2

Genes (20): DAB1, DDN, DHRS4, DUSP4, FAM221A, GEMIN5, GYPC, HELB, IL4R, INVS, KATNAL1, KIAA1586, KRT14, MLLT10, PKN1, PLA2G2A, SLIT2, SMPD4, TMEFF2, USP34
Column: 41540_2019_90_MOESM4_ESM.xlsx-BRCA_GeneSets-Unnamed_474
Caption: of the data, the clusters of co-expression (subsequently referred to as modules, Supplemental Table **2**)  Supplemental Table 2

Genes (16): DAZL, DDX3Y, DUSP5, GFM2, GZMA, HEXB, IL13RA2, IRAK2, KCND2, KRT15, PLAC9, PLBD2, SANBR, SMAD6, TMEM17, VHL
Column: 41540_2019_90_MOESM4_ESM.xlsx-BRCA_GeneSets-Unnamed_475
Caption: of the data, the clusters of co-expression (subsequently referred to as modules, Supplemental Table **2**)  Supplemental Table 2

Genes (18): DBH, DDX4, DHRS7B, DUSP10, GGCX, GZMB, H4C13, IL17D, IRX1, KCNJ6, KIF1A, KRT16, MND1, PLCXD3, PLD2, SNRK, TMEM106A, VSX1
Column: 41540_2019_90_MOESM4_ESM.xlsx-BRCA_GeneSets-Unnamed_476
Caption: of the data, the clusters of co-expression (subsequently referred to as modules, Supplemental Table **2**)  Supplemental Table 2

Genes (19): DCAF12L2, DDX11, DHX32, DUSP16, FAN1, GHITM, GZMH, HK3, ILK, IRX4, KCNJ12, KIF2C, KRT17, MNX1, PLEKHG5, PLEKHH2, SNTG2, TMEM106B, WBP2NL
Column: 41540_2019_90_MOESM4_ESM.xlsx-BRCA_GeneSets-Unnamed_477
Caption: of the data, the clusters of co-expression (subsequently referred to as modules, Supplemental Table **2**)  Supplemental Table 2

Genes (17): DCC, DDX25, DUSP28, GIN1, GZMK, HKDC1, INHBA, ITGA2, KIF3C, KRT23, LONP1, PLEKHJ1, PLIN1, SNRNP70, SNX31, TMEM161B, WDR11
Column: 41540_2019_90_MOESM4_ESM.xlsx-BRCA_GeneSets-Unnamed_478
Caption: of the data, the clusters of co-expression (subsequently referred to as modules, Supplemental Table **2**)  Supplemental Table 2

Genes (18): DCHS2, DIO1, DYDC2, FANCL, GKAP1, GZMM, HLA-A, INPP5F, ITGA6, KCTD10, KIF4A, LPCAT3, MORN3, PLEKHM2, PLIN4, SNRNP200, SOBP, TMEM212
Column: 41540_2019_90_MOESM4_ESM.xlsx-BRCA_GeneSets-Unnamed_479
Caption: of the data, the clusters of co-expression (subsequently referred to as modules, Supplemental Table **2**)  Supplemental Table 2

Genes (21): DCLK2, DEFA3, DIS3L, DYNC1I2, FAR1, GLMN, HACD4, HLA-B, INS-IGF2, ITGA9, KIF5B, KRT86, LRFN3, MPHOSPH9, PLIN3, PLPP1, POGLUT2, SOCS2, SON, TMEM267, WNK1
Column: 41540_2019_90_MOESM4_ESM.xlsx-BRCA_GeneSets-Unnamed_480
Caption: of the data, the clusters of co-expression (subsequently referred to as modules, Supplemental Table **2**)  Supplemental Table 2

Genes (16): DCT, DEFA4, DYNC2H1, FASTKD1, GLRX3, HAMP, ISLR, ITGB1BP1, KIF11, LRP5, MPHOSPH10, PLPP2, PLPP3, POGLUT3, SP1, WSB1
Column: 41540_2019_90_MOESM4_ESM.xlsx-BRCA_GeneSets-Unnamed_481
Caption: of the data, the clusters of co-expression (subsequently referred to as modules, Supplemental Table **2**)  Supplemental Table 2

Genes (18): DDN, DEFA5, DIXDC1, DYNLRB2, FASTKD2, GLTP, HAVCR2, HLA-DMA, ISM1, ITGB4, KERA, KIF14, KYNU, MRPL36, PLPPR4, SORBS1, SPCS1, TNFSF15
Column: 41540_2019_90_MOESM4_ESM.xlsx-BRCA_GeneSets-Unnamed_482
Caption: of the data, the clusters of co-expression (subsequently referred to as modules, Supplemental Table **2**)  Supplemental Table 2

Genes (19): DDX3Y, DEFA6, DLG3, DZANK1, FBXL5, GARRE1, GLUD1, HLA-DMB, ITGA5, ITGB8, KIF15, L3MBTL3, LRRC8A, MRPL51, PLSCR4, SOX7, SPEN, TNPO1, XRCC2
Column: 41540_2019_90_MOESM4_ESM.xlsx-BRCA_GeneSets-Unnamed_483
Caption: of the data, the clusters of co-expression (subsequently referred to as modules, Supplemental Table **2**)  Supplemental Table 2

Genes (17): DDX4, DLG5, DZIP3, FBXL14, GLUD2, HLA-DOA, ITGA8, ITM2C, KIAA0930, KIF18A, L3MBTL4, LRRC10B, PLVAP, PNCK, SOX17, TPR, YBEY
Column: 41540_2019_90_MOESM4_ESM.xlsx-BRCA_GeneSets-Unnamed_484
Caption: of the data, the clusters of co-expression (subsequently referred to as modules, Supplemental Table **2**)  Supplemental Table 2

Genes (19): DDX11, DEFB126, ECI2, FBXO3, GNAI3, HLA-DOB, ITGA11, ITPRIP, KIF18B, LAD1, LRRC20, MINAR1, MRPS5, PLXNA4, PNKD, SOX18, SRRM1, TRA2A, ZBED6
Column: 41540_2019_90_MOESM4_ESM.xlsx-BRCA_GeneSets-Unnamed_485
Caption: of the data, the clusters of co-expression (subsequently referred to as modules, Supplemental Table **2**)  Supplemental Table 2

Genes (20): DDX25, DLX1, EDDM3B, FBXO4, GNAQ, HCK, HLA-DPA1, ITGAV, JARID2, KIAA1217, KIF20A, LAMB3, LRRC28, MSH2, PLXND1, PNKP, SPARCL1, SRSF4, TRIM25, ZBTB8A
Column: 41540_2019_90_MOESM4_ESM.xlsx-BRCA_GeneSets-Unnamed_486
Caption: of the data, the clusters of co-expression (subsequently referred to as modules, Supplemental Table **2**)  Supplemental Table 2

Genes (19): DGCR6L, DLX2, EEF1A1, FBXO8, GNB5, HCLS1, HLA-DPB1, ITGB1, KIAA1549L, KIF20B, LAMC2, LRRC47, MSH6, PNMA2, PNPLA6, SPATA22, SRSF5, TRIM38, ZBTB38
Column: 41540_2019_90_MOESM4_ESM.xlsx-BRCA_GeneSets-Unnamed_487
Caption: of the data, the clusters of co-expression (subsequently referred to as modules, Supplemental Table **2**)  Supplemental Table 2

Genes (19): DEFA3, DGKB, DNAAF1, EEF1A2, FBXO11, GNG5, ITGB3, JPH2, KIF21A, KIF7, LARGE2, LRRN2, MTCP1, POLR1C, POLR3GL, SPRY1, SRSF6, TRIM52, ZBTB43
Column: 41540_2019_90_MOESM4_ESM.xlsx-BRCA_GeneSets-Unnamed_488
Caption: of the data, the clusters of co-expression (subsequently referred to as modules, Supplemental Table **2**)  Supplemental Table 2

Genes (21): DEFA4, DGKG, DNAAF3, EFCAB6, FBXO21, GNPDA2, HCST, HLA-DQA1, ITGB5, JRKL, KIF23, KIF26B, LARP6, LSG1, MTFR2, POLR2E, POPDC2, SPRY2, SS18L2, TRIM56, ZC3H7A
Column: 41540_2019_90_MOESM4_ESM.xlsx-BRCA_GeneSets-Unnamed_489
Caption: of the data, the clusters of co-expression (subsequently referred to as modules, Supplemental Table **2**)  Supplemental Table 2

Genes (18): DEFA5, DNAAF4, EFCAB12, GNS, HDAC9, HLA-DQA2, ITGBL1, KANK1, KIF24, KIRREL1, LBP, LSM2, MTHFD1, POLR2H, PPARG, SPRY4, STK11IP, ZC3H7B
Column: 41540_2019_90_MOESM4_ESM.xlsx-BRCA_GeneSets-Unnamed_490
Caption: of the data, the clusters of co-expression (subsequently referred to as modules, Supplemental Table **2**)  Supplemental Table 2

Genes (20): DEFA6, DNAH5, EFCC1, FBXO33, GOLT1B, HELB, HLA-DQB1, JAM3, KBTBD12, KIFC1, KLF9, LBR, LSM7, MTHFD2, POLR2I, PPP1R1A, SPTBN1, SUCLG2, TRMT2B, ZC3HAV1
Column: 41540_2019_90_MOESM4_ESM.xlsx-BRCA_GeneSets-Unnamed_491
Caption: of the data, the clusters of co-expression (subsequently referred to as modules, Supplemental Table **2**)  Supplemental Table 2

Genes (18): DIRAS2, DNAH7, EFHB, FBXO38, GOT1, HEXA, JAZF1, KCNC4, KIN, KLF10, LTBR, MTIF2, POLR3A, PPP1R3A, SRPX, SUGP2, TRMT10B, ZFAND6
Column: 41540_2019_90_MOESM4_ESM.xlsx-BRCA_GeneSets-Unnamed_492
Caption: of the data, the clusters of co-expression (subsequently referred to as modules, Supplemental Table **2**)  Supplemental Table 2

Genes (20): DEFB126, DISP2, DNAH12, EFHC1, FBXO45, GPBP1, HEXB, JCAD, KCND1, KLF12, KLHL7, LCN2, LURAP1, MTPAP, POLRMT, PPP1R12B, RO60, SSTR1, SUN1, ZFHX2
Column: 41540_2019_90_MOESM4_ESM.xlsx-BRCA_GeneSets-Unnamed_493
Caption: of the data, the clusters of co-expression (subsequently referred to as modules, Supplemental Table **2**)  Supplemental Table 2

Genes (18): DISP3, DNAI1, EFHD1, FBXW11, GPN3, H4C13, HLA-DRA, KANK2, KCNE5, KLHL15, KLHL3, LDHB, LY6G6D, MYBL2, PRCP, SSUH2, SYNE2, ZKSCAN1
Column: 41540_2019_90_MOESM4_ESM.xlsx-BRCA_GeneSets-Unnamed_494
Caption: of the data, the clusters of co-expression (subsequently referred to as modules, Supplemental Table **2**)  Supplemental Table 2

Genes (19): DGCR6L, DNAJC1, EFR3B, GPR27, HK3, HLA-DRB1, KANK4, KCNG1, KLK4, KMT5A, LEMD1, LYPLA2, MYLK2, PPARD, PRDM11, ST6GALNAC1, SZT2, TSC22D4, ZMAT3
Column: 41540_2019_90_MOESM4_ESM.xlsx-BRCA_GeneSets-Unnamed_495
Caption: of the data, the clusters of co-expression (subsequently referred to as modules, Supplemental Table **2**)  Supplemental Table 2

Genes (18): DGKB, DKK4, DNAJC12, EGF, FCHO2, GRPEL2, HKDC1, KATNAL1, KCNH8, KNDC1, KNL1, LGALS7B, MYO19, PPP1R9B, PRDM12, ST6GALNAC3, TADA3, ZNF3
Column: 41540_2019_90_MOESM4_ESM.xlsx-BRCA_GeneSets-Unnamed_496
Caption: of the data, the clusters of co-expression (subsequently referred to as modules, Supplemental Table **2**)  Supplemental Table 2

Genes (20): DGKG, DLEC1, DNAJC16, FEM1B, GTF2A1, HLA-A, HLA-DRB3, KCND2, KCNIP4, KNSTRN, KRT80, LGR6, LYRM4, MZT1, PPP1R11, PRDM16, STARD8, TARBP1, TSR1, ZNF12
Column: 41540_2019_90_MOESM4_ESM.xlsx-BRCA_GeneSets-Unnamed_497
Caption: of the data, the clusters of co-expression (subsequently referred to as modules, Supplemental Table **2**)  Supplemental Table 2

Genes (18): DLGAP2, DNAJC22, EHF, FEM1C, GTF2A2, HLA-B, HLA-DRB4, KCNJ2, KCNJ6, KNTC1, LAMA1, LIF, LYSMD4, PPP1R12C, PREX2, STEAP4, TARDBP, TSSK1B
Column: 41540_2019_90_MOESM4_ESM.xlsx-BRCA_GeneSets-Unnamed_498
Caption: of the data, the clusters of co-expression (subsequently referred to as modules, Supplemental Table **2**)  Supplemental Table 2

Genes (17): DLK2, DNAJC27, EHMT1, FER, GTF2B, KCNJ12, KCNJ16, KPNA2, LAMA2, LZIC, NANP, PPP1R13L, PRG4, STIM2, TBC1D3H, TTBK2, ZNF37A
Column: 41540_2019_90_MOESM4_ESM.xlsx-BRCA_GeneSets-Unnamed_499
Caption: of the data, the clusters of co-expression (subsequently referred to as modules, Supplemental Table **2**)  Supplemental Table 2

Genes (18): DIRAS2, DLL3, DNALI1, EID2B, FGD4, GTF2H1, HLA-DMA, HLA-DRB5, KCNK5, KREMEN2, LAMA4, MACO1, NASP, PPP2R1A, PRKACB, STOM, TBC1D5, TTC14
Column: 41540_2019_90_MOESM4_ESM.xlsx-BRCA_GeneSets-Unnamed_500
Caption: of the data, the clusters of co-expression (subsequently referred to as modules, Supplemental Table **2**)  Supplemental Table 2

Genes (17): DISP2, DMBT1, DNMBP, ELMOD3, FGD6, FYRD1, GTF2I, HLA-DMB, KCNK9, KCTD10, KRTAP2-3, LAMB1, NBAS, PPP6R1, PRKCH, SV2B, TTF1
Column: 41540_2019_90_MOESM4_ESM.xlsx-BRCA_GeneSets-Unnamed_501
Caption: of the data, the clusters of co-expression (subsequently referred to as modules, Supplemental Table **2**)  Supplemental Table 2

Genes (20): DISP3, DMC1, DOC2A, ELOVL2, FGFR1OP2, GTF3C3, HLA-DOA, HLA-E, KCNK17, KRTDAP, LAMC1, MAD2L1BP, NCAPD2, PDE10A, POGLUT2, PPRC1, PROS1, SVEP1, TCAIM, ZNF57
Column: 41540_2019_90_MOESM4_ESM.xlsx-BRCA_GeneSets-Unnamed_502
Caption: of the data, the clusters of co-expression (subsequently referred to as modules, Supplemental Table **2**)  Supplemental Table 2

Genes (19): DMP1, DOK1, ELOVL5, FGGY, GTPBP8, HLA-DOB, HLA-F, KCNMB1, KTI12, LAMP5, MAFK, NCAPD3, POGLUT3, PQBP1, PRSS35, SYNE3, TCF21, TULP3, ZNF77
Column: 41540_2019_90_MOESM4_ESM.xlsx-BRCA_GeneSets-Unnamed_503
Caption: of the data, the clusters of co-expression (subsequently referred to as modules, Supplemental Table **2**)  Supplemental Table 2

Genes (19): DKK4, DNAH2, DOK7, ELP2, FIP1L1, GUF1, HLA-DPA1, HLA-G, KCNN4, KERA, L1CAM, LATS2, MAGED1, NCAPG, PRADC1, PTGDR, SYNPO2, TCTA, ZNF136
Column: 41540_2019_90_MOESM4_ESM.xlsx-BRCA_GeneSets-Unnamed_504
Caption: of the data, the clusters of co-expression (subsequently referred to as modules, Supplemental Table **2**)  Supplemental Table 2

Genes (16): DLEC1, DNAH3, DOP1B, GARRE1, GXYLT1, HLA-DPB1, KCNQ4, L2HGDH, LAYN, MAGEF1, NCAPG2, PTGFR, TAC1, TEF, UACA, ZNF141
Column: 41540_2019_90_MOESM4_ESM.xlsx-BRCA_GeneSets-Unnamed_505
Caption: of the data, the clusters of co-expression (subsequently referred to as modules, Supplemental Table **2**)  Supplemental Table 2

Genes (18): DLGAP2, DNAH9, DPCD, FMR1, GYG1, HLX, KCNQ5, KIAA0930, LAPTM4B, LCA5, MAP1S, NCAPH, PRDX2, PTGIS, TBX2, TEX264, UBE2G2, ZNF148
Column: 41540_2019_90_MOESM4_ESM.xlsx-BRCA_GeneSets-Unnamed_506
Caption: of the data, the clusters of co-expression (subsequently referred to as modules, Supplemental Table **2**)  Supplemental Table 2

Genes (20): DLK2, DNAH17, DPP7, EMX1, FNBP1L, HLA-DQA1, HMOX1, KCTD14, LARP4B, LCAT, MACROH2A1, MAP2K2, MINAR1, NCAPH2, PRELID1, PTPRB, TCEAL7, THBS3, UBE2H, ZNF160
Column: 41540_2019_90_MOESM4_ESM.xlsx-BRCA_GeneSets-Unnamed_507
Caption: of the data, the clusters of co-expression (subsequently referred to as modules, Supplemental Table **2**)  Supplemental Table 2

Paper: PMC6459838 (part 8 of 35)
